Paper: PMC11654192
Source: Rummagene, which extracts columns of genes from supplementary tables. Genes are given as human symbols even where the study used another organism, and not in the table's order.

Column: 13567_2024_Article_1421.nxml-Table_2-Allele_frequency
Genes (5): CD163, GBP5, MMRN1, CRP, MX1
